Gene lists read by software from the paper's tables and supplementary files (Rummagene). Names were converted to human gene symbols, whatever the organism studied; row order is not kept.

Genes (9): THY1, ITGB3, ITGB1, CD34, CD63, CD36, GFAP, PECAM1, NCAM1
Column: fonc-12-1016343.nxml--Antigen
Caption: selected to profile markers relevant to primary PDHGG patient-derived cells ( Tables 1 , **2**)  List of the cell antigens used together with the molecular function and reported expressionCD31CD34CD63CD36CD29CD90CD140αCD49cCD56CD61GFAPNestinMusashi-1H3.3G34RH3K27M

Paper: PMC9773089
